Paper: PMC5033653 (part 2 of 20)
Gene lists read by software from the paper's tables and supplementary files (Rummagene). Names were converted to human gene symbols, whatever the organism studied; row order is not kept.

Column: NIHMS753666-supplement-2.xlsx-p1250-GENE_IDS_CANONICAL
Genes (995): HLA-DRB5, LIMA1, HK2, DNAAF1, OR51T1, NSG1, ANXA11, LRP1B, STT3A, DGKZ, EXO1, SBSN, ALK, MAP3K21, MRTFB, ANXA1, KRTAP10-12, FAM222A, FSAF1, TBC1D9, KIAA1549L, LILRA4, INVS, ZCCHC2, FBXO38, GOLGA8N, PRAMEF4, PLPPR3, HAPLN3, DENND2C, TBC1D31, GPAM, RFX7, BICRAL, CEP295, MUC19, AMBN, FAM217B, TRPM4, CEACAM5, ATP2C2, PERM1, P2RY13, NEU3, CATSPERD, NXNL1, CDHR5, ASMTL, FLII, NEK1, FAM47C, VIL1, CEP120, SPAG1, SGO2, RNF19B, SYT6, WASHC2A, HTD2, PHF20, COL14A1, ADCY6, PLEKHA8, KIRREL2, DNAH9, ZSWIM6, SOS2, CCDC8, BTBD7, PLB1, SOX21, ZNF865, PPP2R5C, VGLL4, SLC27A6, ACAN, UROC1, ZNF469, SCN4A, NALF1, LRIG2, ROBO4, DOCK3, KRT32, OLAH, PALM3, SDK1, AHNAK2, SERPINB9, OR51I1, TRIM22, KRT74, LMBRD2, PRAM1, USP42, GPR107, GPR3, RECQL4, MAOA, TIPIN, DCHS2, USP17L18, CEP68, CLEC18A, AZIN1, WDR70, FAM149A, CCDC88C, PDE1C, TOB1, GOLGA8T, ASPN, GBP1, KDM6B, NADK2, SLC27A5, CASZ1, PCM1, PIK3AP1, BCR, LCN6, ESRP1, CUL9, FMO2, LY9, NFU1, RBFOX2, OLFML2A, SSC4D, ADGRV1, VWA5B1, ZNF354A, RFPL2, L3HYPDH, TSC1, MAP3K10, CSHL1, RB1CC1, PLXNA3, LAMA5, DNAJC22, MR1, ATP10A, CRTAC1, NXPE2, CEP112, PPP1R18, TRIM43, PCDHGB2, SHPRH, SP2, ANK3, FEZF2, ZBED8, SEMA4F, TCERG1, CACNA1S, FAHD2B, PARD3B, C12orf56, ATP8B4, THRAP3, INPP1, NAV3, CPEB2, SUCLG2, ARHGEF5, KIF22, PRDM9, PRCC, NRG2, CAND2, SEC14L1, INTS4, AMPD1, LRRC32, C1QL4, LILRA6, GPSM1, MEGF6, PRG4, PHAX, TRPM3, SUSD4, TOR3A, PLCD4, RP1L1, PPP2R1A, RPL14, MUC5B, MBD6, CKAP2, GAREM2, RHNO1, PTPRQ, TPX2, FBXO10, DNAH17, LAMA1, MUC16, LBR, FAM53A, KIF11, PPP1R12C, APOLD1, OSBPL3, OR3A3, TSKS, TGFB2, CEMIP2, EMC9, AGXT, KCNQ5, TAF1C, OLFML1, TDRD1, DPF1, FLG2, ROCK1, ZNF571, ZSWIM8, FHOD1, ADAD1, DENND4B, GOLGA8S, ZNF28, CARMIL2, MTMR3, MMRN1, ANKLE1, ISLR2, DLC1, MAFA, GTF2IRD1, NHSL1, GID4, PCDHA8, ACOT2, AIG1, NPBWR2, RP1, PI4KA, RIN3, PLEKHO1, USP31, PKHD1L1, IRF8, CRYBG1, PPFIBP1, MCPH1, RANBP17, FCHO1, LAMTOR1, MOCS1, SLC14A2, SCN10A, FLNC, OR10V1, ACKR3, TNK2, CEP170, GCNA, DYNC1H1, TMCC2, FAM227A, ADAMTS12, FAM86B2, UBA1, PHLPP1, TENM2, HEATR3, OR9Q2, MMRN2, NOCT, TBX3, MSH5, SEMA6A, TRAF4, FOXD4L3, RAD54L, ANXA4, PIP5K1C, ATF2, FAAH2, DENND1C, CEL, RGPD4, NOP9, FOXE1, ALG13, EHBP1L1, UPF2, KIF13B, ATOH1, PAFAH2, PI3, SPAG16, CROCC, GDI2, CCDC73, HHLA2, SHROOM1, DNAJB7, GAB2, NUP188, ZNF729, EPS8, CHEK1, SLC39A7, NUP210, PDLIM5, TJP3, MAN2B1, FRMPD2, STON2, NOTCH4, PRAMEF1, AKNA, RTTN, TSGA13, ZNF93, ZNF880, KIF16B, DLGAP2, GTF2IRD2B, MAMDC2, SCN7A, ITIH4, CUL7, FBN3, ZNF646, CENPB, MRPS7, FAM120B, SDC3, GDF7, HRCT1, NTPCR, ERVMER34-1, SHANK2, FAM186A, CUTC, SLC24A2, PAQR4, HEATR6, BORA, TUBGCP6, RICTOR, SEC24B, STXBP3, MED26, ESRRA, ARL11, MUC21, HLA-DRB1, PRAMEF2, GOLGA8M, KNG1, PILRB, KEL, MXRA5, PTPN5, SHC2, IGFN1, PTGER3, AKAP11, LRRC45, ZDHHC11, CSPG4, TXNDC11, RBM14, CGREF1, PCLO, GRM6, CCDC69, RBM12, NEO1, WDR89, MPP3, CNTNAP3B, ARMCX4, ABHD17A, PDZRN4, OR51A4, PCDHA2, EVX1, KRTAP5-10, TCHH, AWAT2, PRPF19, DOLK, ZFHX4, MMP17, SYNJ1, SKIC2, DCLK2, CCDC185, SLC38A4, FBXO39, PKHD1, HMGN5, TLCD5, IQSEC3, ACADM, CD163L1, TNK1, RFX6, TRIM66, EPCAM, OBSCN, SCLY, FGFR2, PDE11A, CDK15, PRUNE2, TANC2, DNAH8, DMBX1, TRDMT1, RABEP2, PCED1A, TBP, TRIM63, FGFBP3, DAB2IP, PRRT4, TPSD1, METAP2, KMT2D, ZNF77, TMC4, NACAD, AAGAB, POTEM, SBF2, PRB2, HECTD3, TPTE2, ZNF615, ZNF257, E2F7, MADCAM1, KIR2DL3, RBM33, KCNK1, F2RL2, PPP6R1, CLYBL, CDK4, USP19, CENPI, LNP1, SHCBP1L, MGAM, OR2T35, NELFE, KIT, ARID1A, TPSAB1, DIP2B, ITGA3, ADAMTS7, HLA-DQA1, MRPS5, ZNF678, SLC9B1, KRT34, EHD2, ERAP2, BCAR1, MROH7, CNTNAP3, DIO3, FAT2, BTAF1, OVGP1, TMTC2, FGL1, KRTAP2-2, CORIN, ELAPOR1, PLEKHB2, KRTAP4-2, ALMS1, LCE2D, LETM2, ATP4A, OR2G3, SARM1, IRS1, SPOP, ARHGAP45, FUT3, TMCO1, TBX18, FAM20A, CPSF1, CDKN1C, PCCA, TNFRSF10C, SLITRK5, TENT5A, FOXO6, HSP90AA1, ZNF30, COQ6, KRTAP15-1, IFIH1, MAML1, INTS5, MAML3, ABCA3, FAM209B, GTF2H1, MUC4, HEXA, DPP9, FBLN5, ARNT, MPHOSPH9, DGCR2, LIPJ, PLA2G2D, TCOF1, CHODL, HBZ, ARHGAP4, PEX5, LMNTD2, MASTL, AGAP5, PROSER1, AK9, SSTR1, UGT2B7, AP3D1, HYDIN, PCDHA12, PIK3C3, KIAA1755, CWC22, TMT1B, ZNF616, DTX2, XYLB, MUCL3, DOCK8, KIAA0319, SKA3, ESX1, CHIA, POLA1, GRID1, MST1R, MICALL2, F11R, CLMN, C18orf63, FAAP20, CCNP, ATP13A5, CARD9, RAD21, MAGEE1, MAP1S, PSMG1, DHX8, LIAT1, OR2T34, IMPG1, BNC1, HSP90AB1, RAB44, PIKFYVE, DENND10, IL20RB, DNAH10, DNAJB13, COL5A3, FAT1, SPRN, AGAP3, ATP8B3, OR7D4, VPS50, DNER, TG, OR52E8, PLA2G4D, PDZD2, CDH26, TSSK4, PLEKHG6, IRF2BPL, PRSS12, FLG, DNAJC18, ZBED4, PAN2, USP28, ARX, GOLGA8Q, IZUMO1R, EPN1, KRTAP22-1, TNS2, CYP2A6, ANPEP, FOXD4, CD248, BRI3BP, MUC6, CRLF2, SPANXC, COL28A1, ATM, CYC1, VPS13D, ZFHX2, VCX3B, ATXN3, CYP19A1, STXBP5, TTLL10, PABPC5, ZNF142, CANX, WDR19, CARD6, MEOX1, PLXNC1, C3orf38, KRTAP5-7, SELENOH, LRP8, ZNF343, LUZP2, MTMR11, HLA-B, GDNF, GOLGA8O, COL6A3, NAP1L3, SLC5A9, STARD9, NR2F1, PYCR1, STK36, FPGT, PLCG2, BICRA, EMSY, ANKRD36, ABCB6, KRT10, OTOGL, KRTAP5-5, SGTB, DCXR, PRB4, ARHGAP25, IFNA7, IL18R1, TIMCC, CAPN8, SPEN, OR11H1, EGLN3, CCDC88B, HLA-DPB1, CACNA1D, SH3RF3, FARS2, CHD9, SPICE1, PHF21A, AVIL, SPHKAP, UNC5B, SLC22A25, KRTAP4-7, PDCD11, COL9A1, HLA-DQA2, EIF3L, TSPYL5, DHRS4L2, NBAS, RMND1, STC2, SRPRB, CRIP3, TYRO3, C5orf22, NOC4L, MDC1, RAD51B, LILRB1, TYRP1, POTEJ, TAF4, MESP1, RCC2, ZNF827, OR9K2, HCN2, PER3, NABP2, SLC9A4, PIWIL4, INF2, NEFH, ZNF43, TF, SPATA25, SIGLECL1, TNFRSF8, PCNT, SLC26A5, LIPH, MAP9, HYAL2, MUC12, SPEG, ZNF676, HTT, DHX29, CENPF, OMA1, FOXK1, BCL11B, INTU, ARSD, LVRN, UNKL, PCDH12, ZSCAN5A, DPAGT1, GPRIN1, COMMD9, KATNAL1, CDCP2, ZNF749, SPTB, EVL, IKZF4, TWIST1, CBX4, ABCA12, ZNF141, CCDC33, SYNE1, SGSM2, SPDYE1, LILRB5, CFAP46, ADAMTS2, MUC2, COL24A1, AR, ACOT8, VANGL2, TATDN2, SNX27, CNOT2, EEF2K, KRT1, MROH2B, BCL6, OR4Q3, FOLR3, HAL, IQSEC2, MBD2, GRID2, HSPG2, TRAP1, ABTB2, HLA-A, SSC5D, PHLDB1, OR5H14, CHD6, ZNF652, TIAM1, IRF2BP1, DAPK2, CLEC4M, FSIP2, QPRT, SYMPK, PSMD2, SNX17, DMRTA2, CNTN5, CHTF18, NCF1, SUOX, TMEM38A, ABCG8, GTPBP6, PLA2G4C, OTOP1, ABCC6, GARIN5B, CDR2, INSYN2A, CXCL14, MUC20, PCNX3, MUS81, CCS, NFKB1, ACHE, STAR, OSBPL2, ESYT3, TRIM64B, RINL, USP34, RAB17, HTR3A, STEAP2, AIF1L, FOCAD, MAP10, USP17L17, HRNR, SEC16A, PKN3, POLL, IGLL5, OTOG, ACSF3, TMEM266, DRC11, ZNF689, ATXN1, ERICH6, PIEZO1, ZNF208, PCDHB11, EPSTI1, IQCF1, GAGE2A, ADGRB3, TMEM87A, TMEM132C, CDK18, KRT77, TRIM6, EFCAB6, SHANK3, SPG11, C2CD3, TPM4, KLHL40, SLC19A1, OBSL1, KRTAP5-1, SERTAD1, WDR90, TXNDC2, FHIT, DDX55, LRIG3, MME, FADS6, SCRIB, TMEM86B, ICMT, NES, LRRC37A, USF3, EDIL3, EPN3, CNMD, PAPLN, FAM47A, COL6A2, TEX35, OSBPL1A, SLC9A1, FBXO42, ZNF619, TUB, ZNF614, MKI67, ATXN7, DRC1, TULP2, CD109, NFATC2IP, EIF2AK3, TDG, DNAH3, DIP2A, VNN1, AHNAK, KCNC3, KRTAP4-11, TRPS1, PLXNB2, OXSM, DYRK4, CD244, BLOC1S2, DNMBP, ZNF420, LDB3, CRB1, USH2A, PLXNA2, NKX2-3, SERPINA4, HAAO, ZFHX3, ZCCHC4, ZNF721, CTTNBP2, SUSD5, CBX3, KRTAP5-4, ZNF276, CRNN, ACMSD, NTSR2, SYNE2, ARID2, WDR49, DGKQ, PLXDC2, FAM8A1, ZNF629, ZNF805, ENGASE, PDCD6IP, KRTAP10-6, RBMXL3, RGPD3, CCDC183, TREX2, SLC25A41, OGFR, WNT1, ATN1, PITPNM2, SREBF2, LIN9, LTV1, LRRC37A2, BCORL1, KRT18, ZFYVE26, TNFAIP2, OR4F17, DRD4, PKP4, BACH2, HSF1, CSF2RA, RRS1, L2HGDH, ABCA13, DEAF1, ZAN, ITPR3, ABCG2, LMTK3, PRDM13, SYPL1, SORBS3, ANGPTL6, SLC22A31, KIF1C, PRR36, CNKSR1, NFE2L1, ETV3L, CDK11B, FOXD4L5, ADGRG4, ZCCHC18, RBP1, FRY, SLC7A4, DDX59, NPIPB11, PHC1, NPHP1, RBM10, SLFNL1, F5, MYO1C, GFPT1

Column: NIHMS753666-supplement-2.xlsx-p1250-GENE_SYMBOLS
Genes (1094): SSTR1, VWA5B1, GOLGA6L6, PLXNC1, FGFR2, NBPF20, OMA1, SCN7A, MTMR11, TNK1, STT3A, PLXDC2, ARID1A, C2CD3, PCNT, HSF1, KRTAP22-1, ABTB2, FAM20A, GTF2H1, GCNA, PRAMEF1, USF3, MUC20, LILRB5, PKN3, ATXN3, AP3D1, CACNA1D, INVS, C12orf56, FAM120B, HHLA2, OR2G3, C5orf22, SYTL2, PTPRQ, PER3, KRTAP4-11, LILRA4, RAD21, PCDHA12, FSIP2, CEP112, CARMIL2, DENND4B, TMCO1, NADK2, LIN9, PRAM1, GOLGA8O, NPBWR2, HBZ, DCAF1, FBXO10, HRCT1, SUSD5, SPEN, SCRIB, ATF2, PDZD2, VANGL2, FAM222A, RINL, EPN1, GOLGA8Q, KRTAP5-10, KRTAP5-7, TUBGCP6, CYP19A1, BCR, SIRPB1, ALMS1, ACOT2, LVRN, PEX5, GPSM1, PKP4, PHLDB1, P2RY13, NELFE, PAFAH2, PIK3C3, L3HYPDH, APOLD1, PAQR4, USH2A, LY9, RHNO1, PPP2R1A, LAMA5, ITIH4, DENND1C, C10orf53, EPCAM, KRT18, MAP10, OR11H1, KCNQ5, STC2, DNAJC18, PSMD2, TRAP1, NACAD, KRTAP2-2, PLXNA2, SUCLG2, CHD9, TMEM132C, GBP1, FHOD1, MUC8, FOXD4L3, TRPM3, ARHGEF5, SRPRB, TRIM64B, BCL6, CPSF1, MESP1, TREX2, TXNDC2, ARNT, DCHS2, TIAM1, LRRC37A, PYCR1, FOXE1, DGKZ, CRIP3, MEOX1, SYT6, LRP8, EXO1, CPED1, DIP2A, EEF2K, SDHD, KRT1, CDK4, PLCG2, ZFTRAF1, METAP2, SEMA4F, ERVMER34-1, WDR70, ATP13A5, BCORL1, ATXN7, ZSWIM6, CUTC, SSC4D, FRMPD2, SKA3, RABEP2, C18orf63, ZNF30, MAMDC2, CLYBL, DMBX1, KRTAP5-1, PHF20, KIRREL2, SHCBP1L, KRTAP4-2, FCGBP, ANXA11, NFKB1, F5, PLXNA3, PCCA, IZUMO1R, FOXD4L6, DYRK4, SLC25A41, EIF3L, PHC1, OR2T34, CSF2RA, HEATR3, FSAF1, VNN1, KRT74, CASZ1, NR2F1, SERPINB9, CDH26, ROCK1, KIR2DL3, CRYAA, OBSCN, CARD6, INTU, NPIPA8, HLA-DRB1, CORIN, ATP8B4, TIMCC, NTPCR, RGPD3, OR7D4, OTOP1, FAM217B, ACOT8, SCN4A, NKX2-3, FBXO42, VIL1, ESX1, OR4F17, ZNF749, RB1CC1, RP1L1, OLAH, NABP2, HYAL2, TXNDC11, RBM14, PCM1, UNC5B, STARD9, PLEKHA8, FAM53A, OXSM, TNS2, STON2, SHROOM1, CRB1, ADCY6, F2RL2, ZBED8, F11R, FOCAD, GDNF, TSSK4, DENND2C, ZNF420, ELAPOR1, HTR3A, MAP3K21, HLA-B, POLA1, CEP295, PLCD4, ETV3L, SYMPK, CAPN8, ACAN, SARM1, ACMSD, USP17L18, PDCD11, ARHGAP27, SYNJ1, HLA-DQA1, CDK18, BICRA, MYO1C, MROH7, CRTAC1, SCLY, ZNF629, KCNK1, L2HGDH, TRPS1, TTLL10, ZFHX4, AHNAK, ZAN, MUS81, STK36, CROCC, ZNF721, CNTNAP3, TSPYL5, DNAH10, MBD2, ATP2C2, FAM149A, SMAP2, VPS13D, CTAGE8, CYP11B1, RBFOX2, TULP2, RRBP1, PCLO, RCC2, ZFYVE26, CXCL14, PRRT4, KIF1B, WDR49, RBP1, AQP12A, GRM6, SPEG, DHX29, DHRS4L2, DNAH3, KIAA1755, KRTAP10-12, ICMT, PRDM13, SUOX, TGFB2, LMTK3, TRIM22, PTPN5, TAF4, TMEM145, CCS, SERPINA4, RFPL2, MTMR3, BACH2, HCN2, WDR90, HAAO, DEAF1, PCSK5, TBP, KCNC3, KRT34, NUP188, GOLGA8M, SLC27A5, NHSL1, GAGE2A, PLPPR3, AGPAT4, MCPH1, EHD2, AAGAB, LUZP2, MAFA, DAB2IP, SPOP, NALF1, NACA, MUC6, MRTFB, TMEM86B, MAML3, AK2, NEU3, TRPM4, IRF2BPL, SLC9A4, NUP210, RIMBP3, FBLN5, DRC1, BTBD7, PPP1R18, NES, ABCB6, FLNC, ATN1, PCDH12, EPN3, HAL, FUT3, MARCHF1, PLEKHB2, CLEC4M, PDLIM5, SDK1, COL28A1, DNMBP, EVI5, PCDHA2, AGXT, LTV1, IGFN1, NOCT, ARL11, CHTF18, IL20RB, GPR179, MUCL3, CCDC185, MLLT6, RECQL4, IFNA7, IRF8, AUH, CENPI, HLA-DQA2, SOX21, AR, INPP1, SLC39A7, SBF2, ILDR1, IMPG1, TBX3, EPS8, GRID2, CEL, CRNN, MUC2, CD109, ADAD1, SPHKAP, SKIC2, MPHOSPH9, TEX35, KIF16B, ERAP2, KRT10, TRIM63, TCHH, PRG4, SLC27A6, ANK3, SORBS3, ATM, RAD54L, TBC1D3G, ZSWIM8, CCDC183, PPFIBP1, CCNP, DAPK2, FAM227A, FLII, LETM2, ZNF843, DNER, CDR2, CDNF, ZNF827, LNP1, USP31, NPHP1, MOCS1, PLXNB2, SERTAD1, OR9K2, ZNF805, SCN10A, AWAT2, UPF2, LMNTD2, DMRTA2, OR2T35, RAD51B, CUL7, CENPB, AIF1L, FAM47C, LCN6, PERM1, SUSD4, OR3A3, ESRRA, INTS4, PIKFYVE, CEP68, GDF7, OLFML2A, MUC5B, GPRIN1, GRID1, LAMTOR1, NPIPB11, UBA1, GASK1B, CKAP2, MBD6, SYNE1, SYPL1, IQSEC3, EGLN3, HTT, PTGER3, ZBED4, ARID2, NEFH, ATXN1, MICAL2, COQ6, IGLL5, PCDHA8, LRP1B, NBPF15, USP42, SMC2, GPR3, NOP9, CYP2A6, NSG1, HLA-A, CGREF1, KRTAP5-4, PDE4D, DOCK3, PARD3B, MAP1S, POU2F1, GTF2IRD1, TMEM87A, STXBP5, CBX3, TENM2, FCHO1, KIF22, RGS12, NXNL1, SHANK3, FOXD4, ZNF93, ZNF354A, TRIM66, MGAM, ZNF646, SLC9A1, ZNF343, RFX7, LBR, PIP5K1C, BRI3BP, ZNF619, SLC14A2, KIF1C, LIG4, TBC1D9, ZNF571, USP19, TRDMT1, PRUNE2, MXRA5, DRC11, SDC3, SLC9B1, HSPG2, INTS5, PSMG1, COL6A3, TMEM266, VCX3B, USP28, ZNF276, ANKRD36, TMTC2, PHLPP1, GOLGA8S, OR51T1, RNF19B, DNAJB13, MUC16, CDCP2, ZNF676, TPX2, C10orf67, OLFML1, SGSM2, RIN3, WNT1, CUX1, ACACA, GDI2, ALK, PRAMEF4, BTAF1, CEMIP2, IQCF1, PROSER1, CANX, OBSL1, MME, CRYBG3, TIPIN, LIMA1, CHD6, CCDC69, TSPY8, GAREM2, SNX27, CD248, DLGAP2, XYLB, OVGP1, NFATC2IP, CLEC18A, CNTNAP3B, ADGRB3, PRAMEF2, RICTOR, TDG, TBX18, ZNF615, TRIM43, CNKSR1, SEC24B, PPP2R5C, KIF11, MAOA, ABHD17A, KLHL40, HEXA, CRLF2, RPL14, CDK15, MANEA, FRY, ZNF880, HSP90AB1, EHBP1L1, FAM186A, PRSS12, DNAJB7, OTOG, PIP4K2B, NAP1L3, PKHD1L1, ABCA13, FLG, CARD9, TCOF1, EVL, ATP4A, SPDYE1, ADGRG4, NAV3, LILRA6, ZDHHC11, SYT7, KIF13B, PPP6R1, TLCD5, PAPLN, PDE11A, SLAIN1, SELENOH, DTX2, GTPBP6, CDK11B, FAHD2B, SH3RF3, LMBRD2, AHNAK2, TPSD1, ANKRD36C, RAB44, KATNAL1, MR1, ESRP1, MMRN1, PCED1A, DOCK8, TMEM38A, MTMR2, ADAMTS12, RANBP17, CCDC8, TAF1C, STAR, CSPG4, COL6A2, CLMN, LILRB1, TCERG1, GPAM, PALM3, MMP17, C1QL4, ZNF83, IFIH1, AGAP3, ZNF616, CDKN1C, PLB1, FGFBP3, PILRB, GFPT1, PIEZO1, DNAH17, SREBF2, LRRC37A2, GOLGA6L1, DCLK2, TPM4, TOR3A, NTSR2, SHPRH, MAGEE1, PRR21, RAB17, FARS2, DRD4, SPRN, FHIT, PHF21A, NOC4L, CTTNBP2, SLITRK5, KALRN, LRRC45, TUB, SLC22A25, MKI67, AKAP11, RBMXL3, DNAJC22, MAN2B1, FEZF2, PI3, AKNA, FAM209B, SYNE2, CD244, DIP2B, CATSPERD, CHST15, ZNF43, KIAA0319, OR5H14, SIGLECL1, TJP3, VGLL4, CCDC73, USP17L17, ATP8B3, VPS50, MAML1, AGAP5, KRTAP15-1, CBX4, TNFRSF8, TRAK1, SGO2, NBPF9, FOLR3, GNA12, OR7G1, SEMA6A, ISLR2, DLC1, CNOT2, GID4, EDIL3, CCDC88B, ADAMTS2, ERICH6, IL18R1, RP1, KIAA1549L, SGTB, KRTAP10-6, QPRT, OR51A4, DNAH9, TNFAIP2, NXPE2, SLC24A2, CFAP46, ATP10A, CDHR5, SNX17, ZNF141, MDC1, GTF2IRD2B, CHEK1, TYRP1, ESYT3, KEL, TSGA13, MIOX, OR51I1, DGCR2, WDR19, NBPF10, ZFR2, ABCG2, PHAX, ROBO4, USP34, ANXA1, LCE2D, ZCCHC18, E2F7, CEP120, SLC26A5, NEO1, DIO3, NEK1, GPR107, ACSF3, SOS2, OSBPL2, CCDC88C, AIG1, SEPTIN7, FAM8A1, CEP170, TRAF4, OR52E8, DYNC1H1, DDX55, ZNF208, DCXR, MUC19, TATDN2, NFE2L1, SHANK2, RBM10, AMPD1, ZNF257, GOLGA8N, TDRD1, UGT2B7, COL14A1, CENPF, SPATA25, ZNF469, PKHD1, HAPLN3, SBSN, KNG1, BCAR1, AVIL, LIPJ, GARIN5B, MICALL2, RRS1, ENGASE, PDE1C, PRB2, LRRC32, ABCG8, PDCD6IP, OR4Q3, CDKL4, CEP290, NRP1, ZNF763, ZNF66, ADGRV1, ARX, PLA2G2D, SLFNL1, THRAP3, ZFHX3, ZSCAN5A, LIAT1, ZNF614, ZNF689, MRPS7, PRR33, TMCC2, OSBPL3, TYRO3, COMMD9, EPSTI1, MSH5, MRPS5, TNFRSF10C, OR9Q2, DGKQ, CHIA, MADCAM1, TBC1D31, IKZF4, PLEKHG6, PLA2G4D, TMC4, DHX8, FAT2, IRF2BP1, DNAAF1, SHC2, RGPD4, RFX6, CUL9, SLC5A9, EFCAB6, CWC22, FAM47A, HK2, TLR9, COL9A1, PAN2, SPTB, CSHL1, EMSY, ZFHX2, PRDM9, HECTD3, LIPH, ABCA3, ZNF142, MTA3, FOXK1, MROH2B, GRHL3, CEACAM5, RMND1, SEC16A, ARHGAP45, ARMCX4, DOLK, UNKL, SSC5D, ARHGAP4, SPATA31A3, LRIG3, ASPN, NRG2, TG, NOTCH4, C3orf38, EVX1, TENT5A, ZNF678, FMO2, MPP3, TMT1B, CNTN5, SLC7A4, KRT77, MUC4, PXMP2, HLA-DPB1, ACADM, TANC2, DDX59, PIK3AP1, ARSD, FAM86B2, ZNF652, IRS1, KMT2D, ZCCHC4, NPIPB4, SP2, FAAP20, PCDHB11, FBXO39, POLL, GAB2, INSYN2A, SLC38A4, MAGEB1, RPP14, ZNF28, CNMD, ANPEP, POTEJ, PI4KA, NFU1, FADS6, SEC14L1, KRI1, HSP90AA1, PRPF19, ATOH1, KDM6B, LRIG2, ARHGAP25, TNK2, CPEB2, FOLH1, CLEC2D, TSC1, BLOC1S2, LDB3, TF, PIWIL4, PRB4, ITGA3, CD163L1, MEGF6, NBAS, DNAH8, MUC12, TPSAB1, BICRAL, PAFAH1B2, ANKRD24, TNRC18, EMC9, MASTL, AGTPBP1, BORA, ZNF729, PCDHGB2, FAAH2, CCKBR, SPAG1, RBM33, FAT1, PCNX3, TBC1D3B, HRNR, HYDIN, TRIM6, ZNF865, PABPC5, TSKS, MAP9, ITPR3, ABCA12, HEATR6, GOLGA8T, MAP3K10, OTOGL, KRT32, SPICE1, COL5A3, MUC21, RBM12, KRTAP5-5, DPF1, SLC19A1, CCNJ, MMRN2, ALG13, ABCC6, CCDC33, INF2, CACNA1S, FBN3, ACKR3, RTTN, BNC1, ANXA4, POTEG, CHODL, OSBPL1A, FOXO6, CCDC40, TMPRSS7, SPAG16, ADAMTS7, FOXD4L5, COL24A1, PLEKHO1, ADAMTSL1, BCL11B, AK9, OR10V1, CYC1, TWIST1, DPAGT1, IQSEC2, AZIN1, UROC1, SLC22A31, WDR89, STXBP3, DACH1, TOB1, SPG11, NBPF14, FBXO38, STEAP2, PRCC, ANGPTL6, MED26, PDZRN4, PLA2G4E, EIF2AK3, GOLGA6L10, PLA2G4C, CYBC1, POM121, CBX2, ZNF77, TPTE2, ZCCHC2, HMGN5, HLA-DRB5, SPANXC, NCF1, KRTAP4-7, FLG2, DPP9, LAMA1, ASMTL, CAND2, MST1R, FPGT, OTUD7B, KIT, ANKLE1, AMBN, DENND10, PPP1R12C, PITPNM2, FGL1, OGFR, ACHE

Column: NIHMS753666-supplement-2.xlsx-p1250-GENE_SYMBOLS_CANONICAL
Genes (1020): FAM47A, FBXO42, NBPF10, STXBP5, CAPN8, SHROOM1, KIF1C, COL5A3, DCLK2, PLXNA2, NAV3, KRT1, GDI2, COL6A3, LRRC37A2, MUC2, ITIH4, ATP13A5, NKX2-3, AMPD1, RHNO1, FOXD4L6, NCF1, DDX55, PPP2R5C, STK36, ANK3, USP17L17, CENPI, CASZ1, SBSN, SLC5A9, CENPB, AHNAK, SOX21, LIPJ, SYMPK, UPF2, ABCA13, OTOG, PLXNB2, TBP, CTTNBP2, DNAH8, PCM1, NTPCR, TMEM87A, DRC1, DAPK2, BICRA, NFATC2IP, PTPN5, CD163L1, ADAMTS7, CEP112, TDG, CNTN5, CROCC, CCDC183, DNAJB7, CXCL14, SRPRB, MLLT6, GTF2IRD1, KRTAP15-1, RABEP2, PLEKHO1, CHODL, CFAP46, TBC1D3C, SOS2, TXNDC11, HECTD3, GOLGA8O, MUS81, IRS1, ASPN, FBN3, RNF19B, PLPPR3, CCNP, CNOT2, PIP4K2B, SYPL1, TIAM1, USP28, SNX27, KIF22, LRRC45, ABCG2, ZNF749, TPSD1, AGAP5, RIMBP3, TRDMT1, ACACA, FOCAD, ZFYVE26, CEP68, GRM6, FAT1, CLEC18A, HEATR3, SHCBP1L, CCS, WDR89, ZNF652, GOLGA6L1, PLCD4, BICRAL, ATXN1, SCN7A, OR9Q2, HEATR6, CKAP2, DMBX1, MUC6, HCN2, OXSM, TRPM3, TF, CDH26, MPP3, FAM209B, TMCO1, CPEB2, PLEKHG6, GBP1, TLR9, SSTR1, FARS2, NES, ALG13, RP1, SLC38A4, TEX35, DPAGT1, CCDC33, PLEKHA8, TRIM22, ARHGEF5, TSGA13, DIO3, PLA2G4C, HAAO, ZSCAN5A, TMEM266, COMMD9, OLAH, PI3, AAGAB, SERPINA4, PRB2, SPEN, IQSEC2, CHEK1, CDK15, PCDHB11, ZNF571, PER3, FSAF1, ITPR3, ANKLE1, VPS13D, CSHL1, HAL, PRAM1, DNAH3, FOXE1, ISLR2, EEF2K, FSIP2, OSBPL1A, PDZD2, CUL9, ZNF629, DHX29, FAM186A, FMO2, TMEM38A, ERVMER34-1, DENND4B, C12orf56, KRT74, RPL14, CCDC88C, ROCK1, SCRIB, COL28A1, LTV1, POTEG, DYRK4, KRTAP5-5, QPRT, KLHL40, TENT5A, ZCCHC2, PIP5K1C, RAB17, DHRS4L2, PYCR1, UGT2B7, SHC2, PAPLN, PCDHA8, MAP10, SLC9B1, USH2A, IQSEC3, FAM20A, KRTAP5-10, OSBPL2, EMSY, VANGL2, P2RY13, KRTAP4-11, MTMR11, VPS50, SKIC2, NOP9, WNT1, WDR90, RFPL2, AIG1, CNKSR1, USP31, TRIM63, PCLO, MAP9, COL9A1, RP1L1, ZNF827, GID4, AKAP11, CARMIL2, SREBF2, PPP1R12C, HYAL2, CEL, ARX, PRG4, IRF2BPL, NTSR2, KRTAP22-1, DNAH17, TSPYL5, FAAP20, SLC27A6, CRYBG3, SGO2, LAMA1, SPG11, LNP1, PRR21, VNN1, PCDHA2, SPRN, KIF13B, IFNA7, PITPNM2, DOCK3, DGKZ, COL14A1, SELENOH, USP34, TNFRSF10C, COL24A1, FCHO1, MEOX1, KCNQ5, MUC20, PSMD2, PPP6R1, PHLPP1, MESP1, TAF4, ATXN3, EGLN3, TRAF4, OR51I1, PSMG1, RBM14, ANXA11, SEC16A, FAM217B, LETM2, CDK18, RECQL4, FOXD4, BORA, BCR, SNX17, FBXO10, COQ6, LY9, KRTAP5-7, SLC39A7, LILRB5, ZNF805, ATP2C2, TRIM6, PRUNE2, ROBO4, ZFHX4, FBXO38, BTAF1, PRB4, TRIM64B, LIN9, CYP2A6, TMC4, FRY, IQCF1, CSPG4, TATDN2, TLCD5, CBX4, HAPLN3, NOTCH4, CEACAM5, CARD6, FLNC, ARID2, ATN1, C18orf63, E2F7, ETV3L, RGPD3, OTOP1, RB1CC1, SHPRH, ABTB2, AVIL, MUC4, ZNF77, ZDHHC11, MED26, NXPE2, HLA-A, FGFR2, TNS2, PDE1C, ZCCHC18, KRTAP5-4, PKHD1L1, CUTC, EPS8, INPP1, BRI3BP, OMA1, ACHE, POTEJ, OR51T1, HSF1, INTS4, INF2, TTLL10, SLC25A41, SDC3, MEGF6, SPANXC, ERAP2, EPCAM, FAHD2B, CRLF2, CHD9, USP19, ESRP1, PILRB, CNTNAP3, NBAS, CRNN, OR9K2, KEL, ZNF865, SSC5D, ENGASE, KIAA1549L, TIMCC, NPBWR2, ZNF616, SGSM2, MBD2, C1QL4, GTF2IRD2B, ZFHX3, LRRC32, PLA2G2D, PAFAH2, SPATA31A3, GPR179, PRR33, LCN6, TSKS, SUCLG2, IMPG1, ZNF208, ZNF93, VGLL4, RBM12, PDLIM5, PCDHGB2, CWC22, TRPM4, LRIG2, KNG1, CLMN, STC2, TBC1D9, MUC8, HLA-DQA2, HSP90AA1, FAM149A, NPIPB11, ALMS1, ZNF880, SSC4D, FLII, ZNF343, TRIM66, LAMA5, FBXO39, HSPG2, TPTE2, SIGLECL1, GFPT1, FLG2, ARMCX4, IZUMO1R, RAB44, TPX2, CD248, SLITRK5, BACH2, NEFH, OR4Q3, RBM33, CEP120, MCPH1, PKN3, ATF2, NOCT, LDB3, PIEZO1, CCDC88B, GPSM1, GPRIN1, PDZRN4, OR52E8, FRMPD2, EIF2AK3, TJP3, GOLGA8S, WDR19, CENPF, GTPBP6, SH3RF3, DHX8, USP17L18, BCL11B, TREX2, LAMTOR1, ADGRV1, CHTF18, TNK1, STON2, CACNA1S, TULP2, FUT3, FOXO6, CNMD, IGFN1, DCHS2, PLXNC1, TRPS1, DAB2IP, CCDC73, LMBRD2, MUC19, FAM86B2, ZNF43, CORIN, BTBD7, DYNC1H1, ALK, NXNL1, PRRT4, FOLR3, FAM47C, WDR70, MAN2B1, DNER, HK2, TDRD1, CANX, ATP4A, OR11H1, MUCL3, CD244, F11R, NABP2, OR2G3, SUSD5, HBZ, CRB1, NUP210, CBX3, USF3, NRG2, DACH1, CSF2RA, LIAT1, OTUD7B, TGFB2, CD109, PKHD1, SYNE1, PLCG2, ACSF3, TOR3A, OR7D4, PHF21A, GAB2, IL20RB, NHSL1, ABCC6, ATP8B3, TAF1C, INTU, HLA-B, PEX5, DPF1, BCAR1, PRPF19, GDNF, ZNF729, HHLA2, KRT10, SP2, SHANK2, FOXD4L5, PLA2G4D, FGL1, METAP2, SPHKAP, OLFML1, ACKR3, KDM6B, CHD6, NEO1, OR10V1, GARIN5B, MKI67, PCNT, EHD2, CCDC69, DNAJC18, FOXD4L3, F5, PRCC, THRAP3, CUL7, EPN3, RGPD4, MUC16, DOLK, PRDM13, FAM120B, SLC14A2, SPTB, SPAG1, FLG, EPN1, EHBP1L1, ZSWIM8, MMRN2, KRTAP2-2, SPAG16, RCC2, MUC12, SLC7A4, KMT2D, TNFRSF8, STEAP2, FPGT, TSC1, PRSS12, TOB1, DGCR2, GTF2H1, LILRB1, SKA3, GPR3, MTMR3, CTAGE8, TCHH, GDF7, DNAH9, EXO1, ESYT3, SPDYE1, SCLY, CDCP2, PABPC5, CEP170, LMNTD2, HTT, ZNF614, CLEC4M, KIF16B, OVGP1, SARM1, LRP8, MROH7, ACMSD, PLEKHB2, GRID1, ZNF276, PHF20, ASMTL, TUBGCP6, ZNF678, INVS, LVRN, LBR, ADCY6, DENND10, OBSCN, SEMA4F, MDC1, APOLD1, ZFHX2, NBPF20, ZNF646, TMT1B, CDK11B, EDIL3, PDCD6IP, MICAL2, EFCAB6, SPEG, AR, CGREF1, PRAMEF1, TBC1D3G, CCDC185, BCORL1, PHC1, RICTOR, ADGRG4, ZBED8, SLC26A5, SUSD4, FHOD1, TMEM86B, MME, DDX59, HLA-DRB5, DPP9, TRAP1, NAP1L3, DOCK8, EIF3L, MADCAM1, ABCA12, KIF11, KIRREL2, FAM227A, NFU1, ZNF615, BCL6, MICALL2, UROC1, SYT6, KCNK1, AGXT, L3HYPDH, HLA-DQA1, ZSWIM6, SORBS3, ELAPOR1, ANGPTL6, PALM3, ANKRD36, HLA-DRB1, HMGN5, AHNAK2, LCE2D, ZNF763, ADAMTS2, PRAMEF2, TG, CDR2, VIL1, ATOH1, IL18R1, AGAP3, SLC24A2, PIKFYVE, GOLGA8M, ZNF469, SEMA6A, AWAT2, SCN10A, DRC11, WDR49, MUC5B, MRTFB, AZIN1, C3orf38, TXNDC2, OBSL1, GOLGA6L6, PCDH12, RRS1, DIP2A, SHANK3, MAP3K21, MASTL, GOLGA8T, KRT77, HRCT1, ADAD1, MAFA, CRTAC1, TIPIN, ACAN, SLC9A1, SDK1, TCERG1, IFIH1, HRNR, STAR, ERICH6, IGLL5, DNAH10, C2CD3, XYLB, GOLGA8Q, NUP188, DNAJB13, MMRN1, ARHGAP25, TBX3, TWIST1, C5orf22, RMND1, UNKL, FOXK1, ANPEP, RIN3, LUZP2, RAD21, ABHD17A, GCNA, TBC1D3B, DIP2B, ACOT2, PIK3AP1, ARHGAP45, HYDIN, OR2T35, AMBN, TBC1D31, GRID2, DMRTA2, F2RL2, ZAN, SEC14L1, LMTK3, PPP2R1A, NOC4L, NALF1, DRD4, UNC5B, ZNF689, KIAA1755, SYNJ1, MAOA, KRTAP5-1, ZNF30, DLGAP2, HEXA, BNC1, MR1, RTTN, PI4KA, GPAM, CCDC8, HSP90AB1, PAN2, EPSTI1, KRT34, MBD6, FEZF2, MAML1, PDE11A, NEU3, NBPF15, PLXNA3, ZNF354A, PERM1, MAP3K10, FBLN5, PLXDC2, AIF1L, TBX18, EMC9, KRTAP4-7, CDHR5, FHIT, CPSF1, SLC27A5, TANC2, NR2F1, HTR3A, TPM4, FAM8A1, PDCD11, MGAM, STT3A, C10orf67, PHLDB1, CEMIP2, MUC21, ICMT, TSSK4, ABCB6, KIR2DL3, ANXA4, PTPRQ, GOLGA8N, RFX6, MAP1S, PIK3C3, ZNF721, MOCS1, PKP4, LIPH, NEK1, TYRO3, SPATA25, ZNF141, LIMA1, KIT, CLYBL, MRPS7, NPHP1, PLB1, PRDM9, ARSD, OR4F17, MAMDC2, ACADM, DENND1C, LRP1B, ATXN7, OTOGL, ABCG8, RAD54L, CATSPERD, CACNA1D, SLC22A31, STXBP3, ARNT, MROH2B, TMEM132C, TRIM43, OR51A4, CRIP3, IKZF4, ZNF28, LILRA6, ZNF420, SERTAD1, L2HGDH, RBP1, RAD51B, PPP1R18, ARL11, POLL, PARD3B, NFKB1, SPOP, HLA-DPB1, KRTAP10-6, RINL, PTGER3, RBM10, TMTC2, OR3A3, TENM2, COL6A2, MMP17, RBMXL3, CHIA, ESRRA, ACOT8, PPFIBP1, SLC9A4, VCX3B, EVL, AK9, ADAMTS12, KATNAL1, CEP295, PCDHA12, UBA1, LRRC37A, EVX1, KRTAP10-12, CNTNAP3B, MYO1C, TCOF1, DNAJC22, CDKN1C, MXRA5, IRF8, DTX2, GPR107, OLFML2A, ADGRB3, RBFOX2, POLA1, SBF2, FAM53A, ANXA1, NELFE, SPICE1, DNMBP, PCED1A, TMCC2, MAML3, TNFAIP2, SLC19A1, INSYN2A, DLC1, RPP14, ZNF257, NSG1, MRPS5, MST1R, ARHGAP4, IRF2BP1, OSBPL3, TNK2, MSH5, LILRA4, KIAA0319, SLFNL1, ITGA3, CYC1, ZCCHC4, KRTAP4-2, STARD9, DCXR, SLC22A25, RFX7, GAGE2A, PHAX, SGTB, ESX1, OGFR, DGKQ, ZNF619, FAAH2, FADS6, PAQR4, KCNC3, PROSER1, PCCA, PCNX3, OR5H14, PIWIL4, AP3D1, USP42, NADK2, LRIG3, MAGEE1, SERPINB9, INTS5, FAM222A, FAT2, NFE2L1, DEAF1, VWA5B1, GOLGA6L10, TUB, ZNF676, ATP10A, NACAD, DENND2C, ZNF142, KRT18, FCGBP, PRAMEF4, RANBP17, ABCA3, CYP19A1, AKNA, CDK4, FGFBP3, OR2T34, SEC24B, GAREM2, SCN4A, ZBED4, BLOC1S2, CARD9, MPHOSPH9, CAND2, DNAAF1, KRT32, SYNE2, ATP8B4, ARID1A, TPSAB1, TYRP1, SUOX, ATM
